Paper: PMC12719890
Gene lists read by software from the paper's tables and supplementary files (Rummagene). Names were converted to human gene symbols, whatever the organism studied; row order is not kept.

Column: jitc-13-12-s001.docx-0-Target
Genes (6): CCR4, CD4, CD8A, IL7R, NCAM1, PTPRC
